Paper: PMC11975535
Source: Rummagene, which extracts columns of genes from supplementary tables. Genes are given as human symbols even where the study used another organism, and not in the table's order.

Column: ojaf009.nxml-Table_2-Gene
Genes (41): KRT1, COL4A2, TXNRD1, PANK4, HAS2, TNC, ICAM1, DSC1, IL6, SIRT1, VEGFA, COL3A1, VCAN, SERPINB3, AHR, FBN1, NMRK1, KRT14, HSPG2, MFN2, KRT10, KITLG, OCLN, COL17A1, HBEGF, PKP1, NFE2L2, KRT5, SOD2, GSK3B, DSG3, TXN, PCNA, SERPINH1, MMP2, ADAM17, SPINK5, ITGB1, TNF, FN1, COL7A1
